Gene lists read by software from the paper's tables and supplementary files (Rummagene). Names were converted to human gene symbols, whatever the organism studied; row order is not kept.

Genes (113): CRIPTO, KCNJ6, KRAS, NUMBL, NTN1, BCOR, NOS2, KCNK7, TLR4, SORT1, ZMYM6, P2RX3, TRPV3, TCF7L2, GFAP, KIF4A, ROBO3, WDFY3, VANGL2, GABBR2, ADGRF1, SEMA6A, CAPN3, PLA2G6, CXCR2, TPH2, CPLX3, SYNGAP1, LZTS1, ETS1, SV2A, FOXA2, GRIK4, USP9X, CAMK1D, SERPINE2, WFS1, VAX1, IL10, UBC, ESRRA, ASIC5, SLC38A1, CEND1, IFT172, MDH2, RAB11A, FLT1, LHX5, LAMA2, NPAS3, IDUA, TYROBP, ZNF335, PDGFRA, PLXNB2, CCDC90B, GRIA3, RDH10, GABRB2, EMX1, CCL2, PDE6A, TRPM3, PPP2R5B, ENG, HTR2A, EFTUD2, RPGR, C2CD3, TIRAP, TNF, CRX, FNBP1L, PLP1, ROCK2, NOTCH1, SLC6A19, MAP3K4, PURA, NRP1, DMBX1, OLIG2, TRPC3, DNAJA3, KCNT1, SBF2, SLC9B1, TFAP2A, ATP8B1, OPHN1, SLC1A2, AP1AR, KCNG2, GALR2, DIXDC1, RPL38, AJM1, MAGED1, FBXO45, DBNL, GNG8, MAP3K12, ADGRV1, RAB34, NPTN, MYH10, MFRP, KAT6B, BBS4, MSTN, LSAMP, NRP2
Column: NIHMS1537448-supplement-SI_dataset_2.xlsx-SI_Dataset_S2_MAGMA-neural-gene-Unnamed_114
Caption: of 698 manually curated gene sets with a neural theme (subdivided into eight categories) (**Supplementary Dataset 2**)

Genes (114): TRPC1, EP300, P2RX4, GRIA4, OPRM1, ADGRG1, HCN3, PRPH2, KCNJ9, FEZF2, HNF4G, LBR, FLT4, BBC3, SUFU, AXIN1, CAPRIN2, IL18, PDE6C, PARP10, CD200R1, CD207, ASPM, PPP2R5C, SLC38A2, SGIP1, RAB7A, MELTF, SEMA6B, TFAP2C, DSCAM, CACNG3, BTBD16, MEN1, LRP8, GNPTG, S1PR2, MIB1, SLC9B2, NR2E1, LGI4, HTR2C, TANC1, USP2, AKT3, NIPBL, WIPI1, PPP2R2C, ELMOD1, ORAI1, CEP290, SYNPO, TP53, FKBP8, MAFB, ESRRG, ABCB1, CRYBB2, PLXNA2, ARTN, KCNMB2, GALR3, TPCN1, GRIK5, UBE3A, L1CAM, UBTF, IL12B, GNGT1, OPRD1, KSR1, ADAMTS8, RPE65, SOS1, SLC6A18, GFRA2, PLAT, KIF4B, MTMR12, SRGAP3, CDK5R1, XRCC2, SLITRK6, AP1M2, GDI1, ROR2, CDH23, SLC17A7, GABRA1, PDK1, GABRB3, PKD1L1, CCL3, PRKCG, UGT8, PHGDH, ADGRD1, IFNG, GLI3, LANCL2, NPFF, CD47, TCOF1, ZNF423, EMX2, IFT172, LMO2, DNAJB1, SPCS1, KCNV1, MYO5A, GSX2, TFPI, RAB13
Column: NIHMS1537448-supplement-SI_dataset_2.xlsx-SI_Dataset_S2_MAGMA-neural-gene-Unnamed_115
Caption: of 698 manually curated gene sets with a neural theme (subdivided into eight categories) (**Supplementary Dataset 2**)

Genes (109): WASF1, RAB14, GM2A, THRB, RET, ZBTB46, TGFB2, PICALM, UBE4B, NAGLU, GRIN1, BOC, INHBA, ILK, HTR4, SUGP1, PTPN5, GCG, SHROOM3, PLEKHA1, PLAUR, PITPNA, KRAS, FPR2, P2RX5, LIG4, GRIK1, ATXN7, OPCML, GABRA2, SLIT2, AXIN2, TP53, S1PR4, TNK2, HOXA2, CSF1, SLC9C1, TMED7, CACNG2, EPHA4, KDM2B, AMBRA1, CUBN, SLC6A1, BBS7, USP14, METRN, NLGN4Y, TUBA1A, SOS2, OPA1, PDE6G, MAPK1, PPP2R5D, NDRG1, OXT, SLC6A17, CACNG4, DNAJC19, MGAT1, GNGT2, CACNG8, LATS2, LAMA5, SRGAP3, CNGB3, ERO1A, TP73, DPP4, TBC1D24, GHR, MAPK8IP3, TGFB1, SPAST, EYA4, NFKBIZ, MBP, PHGDH, XRCC4, VEGFA, NECTIN1, OTOG, PHOX2B, TPCN2, NPW, ZIC5, PDPK1, G3BP1, TBATA, IHH, SORCS1, FEZF2, FAM117B, MARCKSL1, GDNF, VIM, BRD1, OPRK1, POU1F1, MCU, PSAP, SEMA6C, WDR11, PDS5B, NOSTRIN, GOPC, KIF20B, SLC38A3
Column: NIHMS1537448-supplement-SI_dataset_2.xlsx-SI_Dataset_S2_MAGMA-neural-gene-Unnamed_116
Caption: of 698 manually curated gene sets with a neural theme (subdivided into eight categories) (**Supplementary Dataset 2**)

Genes (109): LLGL1, TMEM259, IL4, CHRNA9, CACNA2D4, HYCC2, PTCH1, TENM4, CXCR4, UGT1A3, GALR2, DKK3, ANO5, GCGR, PPT1, TCF4, GFAP, HTR5A, SYT13, GHSR, GRIN2A, NPHP3, L1CAM, NCAM1, LIX1, SCN8A, DNAL4, HYOU1, KITLG, ELP1, CHD7, LHX2, PTF1A, GABRA3, WASF1, PMM2, GRIA1, OPRM1, SYT2, OPALIN, FIS1, OXTR, STX6, PDE6B, CNKSR2, PKD1L3, GNB1, PLCL1, TYRO3, UCN3, TP53BP2, SLIT2, TRPC1, SLC9C2, STXBP1, FBXW8, PHEX, NR4A3, VCAN, AFG3L2, VIM, IRF6, THRA, VLDLR, RAB4A, CALHM1, OTX2, LAMC1, SLC17A3, KNDC1, GRIK2, SEMA6D, KCNMB3, TIAM1, KALRN, TMC1, HTRA1, FYN, C1QA, MDM2, CPLX3, WDR19, PLP1, BLOC1S4, SLC6A3, SCN1A, PPP2R5E, C11orf58, PLXNA3, ASIC1, PCDH15, DNAI1, ETV5, HOXC4, ELL3, CACNG7, TGFBR2, TNK2, APC2, TDRD7, TP53, SAR1B, PICALM, ERBB3, RHO, RAB3GAP2, LYNX1, P2RX6, SIRPA
Column: NIHMS1537448-supplement-SI_dataset_2.xlsx-SI_Dataset_S2_MAGMA-neural-gene-Unnamed_117
Caption: of 698 manually curated gene sets with a neural theme (subdivided into eight categories) (**Supplementary Dataset 2**)

Genes (109): ADGRD2, PRODH, AFDN, LMNB1, GH1, GABRA4, NRXN1, C10orf120, LPAR2, MAP3K12, SLC26A4, EIF4H, CCL2, MYO6, GPR6, TCF4, SLC6A12, THRB, PMP22, PLCE1, GFRA1, PCSK6, KCNMB4, SLC6A4, NDUFS4, ZC4H2, RETREG3, LMO4, PNOC, LOXHD1, TP63, AP3D1, LAMA1, TGM2, SCN1A, P2RX7, PLXNA2, SKOR2, BBS2, PTPRA, VDAC3, CARS2, ZEB2, ERF, RGS19, RYBP, RLBP1, NLGN1, CST3, IFT172, EGLN3, RAB26, PPP3CA, EVC, KLHL12, CATSPER3, NDEL1, DIXDC1, TICAM1, IL1RAPL1, TPCN1, PPARGC1A, SCN2A, TP73, COPZ2, SEMA7A, RAPGEF3, SLC32A1, GRIA2, ATCAY, UBE2V2, GRIK3, SAA4, FZD3, CACNG6, IL10, SCARF1, PEG3, ITGB1, GABRQ, PDE10A, P2RX2, ATP2C1, PRKAB1, DPP4, NME7, OVOL2, GRIN3A, CIC, GRIN2B, ZMYND12, WNT1, DLG5, GABRA1, CDK5RAP2, HRH1, ITGA6, CBX4, RAB5C, PITX1, GJA1, USP14, NKX2-1, TNC, ARFGAP1, LBR, ATP6V0E2, SORL1, DISC1
Column: NIHMS1537448-supplement-SI_dataset_2.xlsx-SI_Dataset_S2_MAGMA-neural-gene-Unnamed_118
Caption: of 698 manually curated gene sets with a neural theme (subdivided into eight categories) (**Supplementary Dataset 2**)

Genes (107): DYRK1A, GRIA3, TP73, OR5M1, TFAM, ESR1, GABRA5, GTF2H1, BLOC1S5, ZNF24, ZIC1, SEMA3A, PELI3, NFASC, SCN11A, NR4A3, BCAP31, ESPN, ITM2B, PRNP, CATSPER4, SOX17, DPP6, TM6SF2, FBXL5, FAM135B, KCNH6, GK, RORA, PLXNA4, RPS6KA5, TWIST1, GRIK4, RXFP3, NKX2-1, TRAF6, GRIN3B, CUZD1, MSX1, ALKBH1, GRIN2C, EMCN, QRFP, PTPRG, UCN, PPM1F, CDON, RAB8A, MAP6, PRDX6, PGR, GH2, ADGRG1, LAMB1, FOXP2, CLSTN1, PRMT8, NKX6-2, BHLHE22, PAX3, KCNIP2, POLG, PPP3CB, IDS, DENND1A, POMC, GRIA2, NCALD, IL12B, GABRA2, CAPRIN1, RABAC1, MICAL2, SCN3A, PITX2, B9D1, ATP5PB, GLRA1, ITGA4, JAG2, SERPINF1, SLIT1, CIT, SLC6A8, MKKS, MARCO, PDE1A, GABBR2, MECOM, AFTPH, HAX1, CTF1, DAB2IP, ATP6V0D2, NEK1, PARD3, PDE11A, TPCN2, OTOP1, PRDM8, HSD11B2, PLPP3, TSR2, LEP, SLC1A3, SCRIB, KCNQ5
Column: NIHMS1537448-supplement-SI_dataset_2.xlsx-SI_Dataset_S2_MAGMA-neural-gene-Unnamed_119
Caption: of 698 manually curated gene sets with a neural theme (subdivided into eight categories) (**Supplementary Dataset 2**)

Genes (105): ATRN, SLC8A2, PDE1B, SEMA4C, RELN, CDK5R1, SCN3B, PHACTR4, CUX2, MTPN, FAM24B, UTRN, HTRA2, LHX1, SHANK2, GLB1, ITCH, PVALB, MTTP, ALG13, PRRX1, GRIK5, GABRA6, GHR, LRRK2, CLEC9A, FAM20C, HTR2C, POU4F2, EPB41L3, CHRNA10, RAC1, TUBA1A, NEUROD1, LAMC1, SCN8A, LRP8, GRIA4, CTNNBIP1, PDE11A, PAX6, YWHAE, KLHL12, STIMATE-MUSTN1, INHBA, GRM1, GABRA3, TRDN, POR, WNT1, PFDN5, RDH10, SHANK3, CTNNA2, ESS2, NEFL, SEMA3A, IDUA, STXBP1, ARHGEF6, NCMAP, KCNJ2, KIFAP3, ESR2, SMARCC2, VEGFA, TRH, NHERF1, NUMB, PDE1A, PPP3CC, VEGFB, DPYD, PTPRE, SYN3, MAGOH, ZBTB18, GRIN2B, COG8, SERPINE2, HYAL2, SLIT2, TP53AIP1, HVCN1, SLC6A6, ITGA5, GHRL, INTU, VAX2, TMEM168, E2F8, GLRA2, FOXB1, NPSR1, TTL, GIPC1, RGS2, RP1, EYA1, TBX20, ATP5F1B, CATSPER1, NSMF, TACC3, NCS1
Column: NIHMS1537448-supplement-SI_dataset_2.xlsx-SI_Dataset_S2_MAGMA-neural-gene-Unnamed_120
Caption: of 698 manually curated gene sets with a neural theme (subdivided into eight categories) (**Supplementary Dataset 2**)

Genes (105): PRKAR2B, NUP54, GABRB1, GAN, POU3F3, CATSPER2, GTF2IRD1, CTNND1, ALKBH1, KCNH7, LLGL1, CHST10, TSPAN17, SLIT3, WNT1, MYC, PRKACA, HTR4, SHANK3, IFNG, CYS1, TUBA1C, LIMK1, GRM2, GBA2, CDH15, TCTN1, ITGAL, ARF5, BLOC1S5, UBB, CHRNA9, KCNH4, PDE1B, REST, ARHGAP35, PRDM10, NSF, WNT9A, TSC22D3, STX17, CHERP, PSAP, GNAI1, NEUROD2, PAX7, L1CAM, GNAL, SLC9A1, NLRP10, PRSS23, FANCA, GPD1L, SCN9A, GHRH, MIB1, UCHL5, FAM24A, GSX2, SLC18A2, MAOB, DIXDC1, SEMA7A, NAE1, KCNQ5, WWOX, PMP22, STIMATE, PDE1C, NKX2-8, POU4F3, IRF6, GABRA4, CXCR4, SYNPR, KCNA1, CREB3, RAB11A, NAV2, TMED10, RPGR, RYR3, GRIK1, HYOU1, VANGL2, YIPF2, LMO4, MYCBP2, GRIN1, RAB43, ZNF274, STXBP1, WFS1, ATP2C1, FAM76B, CECR2, RALA, ZBTB18, JPH2, LGI4, ARX, FAIM2, PHYH, MECOM, DST
Column: NIHMS1537448-supplement-SI_dataset_2.xlsx-SI_Dataset_S2_MAGMA-neural-gene-Unnamed_121
Caption: of 698 manually curated gene sets with a neural theme (subdivided into eight categories) (**Supplementary Dataset 2**)

Genes (101): PTF1A, KCNH3, AP3B1, C10orf88, LMX1A, PTCH1, AKAP5, FBXO45, UBE2M, PLA2G6, WNT3A, WASL, TCF3, IRGM, NPS, PLEKHF2, B3GNT2, PPT1, ITGB1, F3, RFX4, MAPT, RAB35, PTBP2, FGFRL1, AGO2, SIGMAR1, NFASC, KIF13A, EIF2AK4, SLC18A2, XRCC2, FAM78A, GRM4, RPL24, PDPK1, GABRB2, DYDC1, CXCL13, LRTOMT, PRKACB, SPTBN4, TTYH1, GRIN2A, ITGAM, PDE1C, UCP2, ATG7, BTBD9, GNAO1, CCL28, IFNGR1, CTSD, GHRHR, JAM3, S100A1, NCOR1, PI4K2A, JPH3, ATP2A2, PURA, CAPN5, GRHL2, KCNG4, GPR85, VAMP1, NFIA, GRIK2, ACSBG1, SP4, GLDN, RALGAPA2, AIPL1, MAT1A, ST20-MTHFS, DNMT3L, SRGAP1, FBLN1, HTT, PITX3, KCNT1, LOXHD1, LIMK2, HMGB2, ZIC3, FANCF, SPAG6, ARC, PDGFRA, GABRA5, MYCN, LAMA2, GCM1, ZNF423, PAX9, WNT5A, EPM2A, PRKCG, HTR6, ALDH1A2, SLC17A5
Column: NIHMS1537448-supplement-SI_dataset_2.xlsx-SI_Dataset_S2_MAGMA-neural-gene-Unnamed_122
Caption: of 698 manually curated gene sets with a neural theme (subdivided into eight categories) (**Supplementary Dataset 2**)

Genes (100): STIM2, ZIC3, PBX1, GHRL, BCL10, XRCC4, MAP2K1, B3GAT1, LRATD1, MBP, SIK1, GRIN2B, GRM5, DNAJC6, CATSPER1, NFIB, ZNF488, RALGAPB, JAG2, CRLF1, CD81, GNPAT, PVALB, TSNARE1, S100A10, SYNE1, CATSPERG, CCR2, CACFD1, HYDIN, PSTK, LMX1B, PTHLH, MPDU1, NCOR1, OVOL2, TRNP1, CYCS, NLGN3, RAB17, CIT, FZD4, LHFPL5, FAT1, SVOP, POMC, PRNP, APOC1, ATOH7, FABP7, NEUROG2, UTS2, GNAQ, SETD2, RAB23, SRGAP2, POU1F1, TMEM37, NF1, DYDC2, TACC2, PICK1, KIF1B, GNAS, RIN1, AGRN, MAPK10, HDAC2, B3GAT2, WNT6, CYSLTR1, JPH1, GABRA6, TMC1, ATP6V0E1, SALL3, PDGFRB, LAMA5, GABRB3, IGF2R, CAMTA1, GRIK3, FUZ, SPP2, IL1R1, CAMSAP3, RPL27A, PCGF2, TTYH2, DAB1, ASH1L, PRKACG, ITGB1, PDE2A, KCNE4, NRSN2, STX1A, SMPD1, DICER1, KLF7
Column: NIHMS1537448-supplement-SI_dataset_2.xlsx-SI_Dataset_S2_MAGMA-neural-gene-Unnamed_123
Caption: of 698 manually curated gene sets with a neural theme (subdivided into eight categories) (**Supplementary Dataset 2**)

Genes (101): PTGS2, LHX5, LLGL1, GRIN2C, HHEX, STK36, SNTA1, GPR37, MET, NECAP2, DNMT3L, WNT9B, MBD4, SCN8A, GABRD, SLC17A8, BCL2L11, LRIG3, POU4F2, GABRB1, ITGB2, IKZF5, ATF5, TRPM6, AHI1, EBF1, ASPM, KCNH8, SPX, IL6, PARK7, TTYH3, GNB1, NODAL, NUMB, SLC46A1, GRIK4, HSPA5, HES3, MAP2K2, PRKCA, LRP2, ZFAND5, B4GALT2, CCR9, SYT4, CERS2, PDE3B, TMEM107, ATP6V0D1, DRAXIN, AGTPBP1, SIK2, NR2E1, RS1, TTC17, CAPN9, GRM7, STEEP1, PRSS12, CNBP, TSPAN18, RASGRF1, DAG1, KCNJ2, PSD3, IGFBP3, PROX2, PDE3A, GHSR, MTHFS, CACNG8, ANKRD26, GSTM1, SPARCL1, RHOQ, SYNRG, NPC1, SOD1, NPY4R, FES, TENM4, CYCS, PEX2, ARNT2, BAIAP2, PLCB1, PDGFRA, ORAI1, SRGAP3, FBN1, FAT3, NR4A3, ULK4, VPS33A, NMUR2, ACSBG1, PTH1R, RELN, CLIC4, PHKA1
Column: NIHMS1537448-supplement-SI_dataset_2.xlsx-SI_Dataset_S2_MAGMA-neural-gene-Unnamed_124
Caption: of 698 manually curated gene sets with a neural theme (subdivided into eight categories) (**Supplementary Dataset 2**)

Genes (99): SUZ12, ALX1, PDPK1, CFAP61, HPCA, IDH2, UTS2, PRLR, TMIE, POLR2A, PRKD2, NRCAM, UBA52, NAPA, GABRE, MED31, HECTD1, TRPV3, PTPRO, CHRFAM7A, CDK16, EFR3A, RABEP1, GRIK5, L1CAM, ATXN1, PLCB2, WT1, CYP2R1, CDH9, PDE3B, FBXO32, ACADSB, GRIN2B, ITGB3, UNC5A, AKT3, NDE1, PEX2, GIP, PSAP, SRGAP2, DGKB, SKOR2, DPYSL4, MLPH, LRP6, YIPF5, NOTCH1, RB1, GFAP, FES, PEX11B, SIK3, FGF2, KCNMB3, MKS1, GRM8, GRK5, PAX8, KCNU1, SLC17A7, INS, SLC2A3, KCNG2, TSSK6, MMP9, KDM2B, GRIN2D, SOD2, LMNA, POMGNT1, RPS27A, CNTNAP1, IL1R1, PHKA2, TP63, SIGMAR1, NPL, HGS, CACNG7, PRKCB, NEUROG2, TSPAN18, ZDHHC17, TACR1, NOXO1, MAPK1, CHRNA10, ATP2B1, GNPAT, AAK1, GABRB2, ATP6V1C1, RAX, ISL2, POU4F3, PLCB1, GPD2
Column: NIHMS1537448-supplement-SI_dataset_2.xlsx-SI_Dataset_S2_MAGMA-neural-gene-Unnamed_125
Caption: of 698 manually curated gene sets with a neural theme (subdivided into eight categories) (**Supplementary Dataset 2**)

Genes (96): FGF8, GRIN1, HMX2, KCNH7, KCNC2, FGD4, CACNG6, RPH3A, NTRK2, MYH10, SLC6A3, AXIN2, KCNMB4, RARA, ZIC5, CCDC88A, NOG, RRP1B, MAPK8IP1, LAMA2, GABRG1, MLXIPL, TBX10, DCC, PAX8, GRIA1, TNKS2, PITX1, PKD1L1, SLC18A3, MARCKS, SEMA4C, HTRA2, GRIP1, PHKB, TFB1M, WASF2, CCR10, BCL11B, PTGER1, PEX11B, RORA, PRKAB1, ALKBH1, KCNV1, ITGB7, PSEN1, MKS1, FGF6, SOX2, TYW5, SLC17A6, HCFC1, CNOT3, MYBL1, KAT6B, CA4, KRTAP5-4, NRP2, IL6, GSK3B, PRKCG, NCS1, LHX5, GIPR, VAMP1, ADGRA2, TACR3, CHL1, CNTNAP1, PDE4A, RGS14, S100B, UNC5B, GABRG2, CHD7, SAR1B, USH1G, UBB, LMAN2L, LMNB1, MAPK3, JPH2, YBX1, FZD3, LPAR3, RUVBL1, HSD11B1, AGTPBP1, RGS4, GABRB3, LPAR2, ATXN7, PLCB3, FYCO1, KCNV2
Column: NIHMS1537448-supplement-SI_dataset_2.xlsx-SI_Dataset_S2_MAGMA-neural-gene-Unnamed_126
Caption: of 698 manually curated gene sets with a neural theme (subdivided into eight categories) (**Supplementary Dataset 2**)

Genes (97): DACT1, GABRD, GREM1, MYO1C, OTX1, RFNG, PRKACB, HSD17B2, MET, SLC29A1, NOX1, VAC14, NRROS, IFT57, RPGRIP1L, TPCN2, UNC5C, KCNIP1, GCM2, FGF8, LAMA5, WNT3A, PLXNA3, LHX3, COG1, EHBP1, CDC50A, CSF1R, CKAP5, GLP1R, MORC1, GRIN2A, GRIP2, EPN2, RYR1, IL18, TH, TCTN1, UNC5A, SCN8A, CXCR4, LMO4, SYT5, CLCF1, RPL27A, PDE4B, OTX2, KCNH1, KCNG3, SEC13, SLC26A5, FGF10, GRIP1, BASP1, RPH3A, PRKX, NSD3, CAMKK2, SMAD2, SCYL1, IBTK, PRNP, SYNDIG1, STX1B, RB1, LMX1A, FGF11, NPBWR1, CAMK2A, SHOX2, BET1L, DCTN1, PTPRA, ETHE1, RAB11B, ARIH1, NRP1, SLC6A4, UBC, BCL11A, PITX2, CATSPERB, BUB3, CDK5R1, MLST8, RDH10, PHKG1, EIF2B5, PPARGC1A, HDAC2, GRIA2, GABRG3, SPTBN2, JPH3, JUN, CDK5RAP2, APH1B
Column: NIHMS1537448-supplement-SI_dataset_2.xlsx-SI_Dataset_S2_MAGMA-neural-gene-Unnamed_127
Caption: of 698 manually curated gene sets with a neural theme (subdivided into eight categories) (**Supplementary Dataset 2**)

Genes (100): MSN, NPTN, GRIA3, KCNJ6, IFT88, NOX4, DPCD, CACNG5, HRH4, DENND1A, MCU, GLP2R, OTX2, NTM, NCOA1, NAE1, DCLK1, RBP3, CALHM1, NCOA3, SEC23A, FGFR2, ILF3, GRXCR1, POLR2M, MYO7A, PLLP, TSEN54, SLC18A2, HSF1, MSRA, TOP3B, GABRE, SV2B, NRG1, ELOVL4, CRISPLD2, SHH, CPLX2, PRLHR, C5AR2, KIF3B, CSPG5, SCN1A, TPCN2, LMX1B, LLGL1, EFEMP1, GPR26, UNC5D, LZTR1, PKD1, FGF9, SV2C, SMAD5, SUPT20H, CD163, PRKCA, YJEFN3, PTPRF, KALRN, PARK7, SLC6A2, FURIN, GSDME, KCNJ11, PRKRA, POMGNT1, RPL38, LRP4, SAA1, NDUFA2, FHL3, RELN, SCRIB, UNC79, GABRP, LRTOMT, TIMP2, PDE4C, PHKG2, DYNC2H1, CDK5RAP2, MCPH1, MCOLN1, WASF1, CACNA1A, SETD2, TUBB2B, RYR2, CTHRC1, SRGAP2, DYNC2LI1, NDEL1, GRIN2B, GRIN3A, HRAS, ATXN1, ANP32B, EIF2AK4
Column: NIHMS1537448-supplement-SI_dataset_2.xlsx-SI_Dataset_S2_MAGMA-neural-gene-Unnamed_128
Caption: of 698 manually curated gene sets with a neural theme (subdivided into eight categories) (**Supplementary Dataset 2**)

Genes (98): PGAP1, SLC6A9, SUFU, CPXM2, EHD2, GCM1, RGS4, ATP6V1B2, DICER1, SETBP1, UNC80, MYH10, GABRQ, TBCE, GLRA1, GAL, PAFAH1B1, DLL3, SNAP25, TRIM71, CATSPER3, S100A10, PLXNB1, CACNG4, MKKS, LRP2, THRAP3, ATXN7, AMBRA1, PAPPA2, SLC17A6, PEX5L, DNAJC5, PDE4D, NAIP, SESTD1, RPS6KA3, UBE2M, FAIM2, FOXG1, TNFSF11, BBC3, MAGEL2, KCNK18, KIF2A, ATP6V0C, FKBP4, DLG5, PLCB1, CHD7, GRIN2C, SLC18A1, SEC24A, GABRG1, SIX1, RAB9A, MTMR10, AP3M2, CST3, PRKCB, HTR1F, LHFPL5, HSF2, TSC2, SLC17A5, QKI, ATP9A, LMNA, KALRN, PAK2, GRIN3B, IL23A, ZKSCAN4, PACSIN3, HSPA8, DTNBP1, B4GALT2, PSAP, GDPD5, GRIA4, RDX, MAGOH, DCLK1, ILK, FGF10, PMM2, TRPV4, NCALD, SCGB1C1, DLG4, ERBB3, MCHR1, GGA2, LHFPL3, ADAM22, L1CAM, AGO2, RUSC1
Column: NIHMS1537448-supplement-SI_dataset_2.xlsx-SI_Dataset_S2_MAGMA-neural-gene-Unnamed_129
Caption: of 698 manually curated gene sets with a neural theme (subdivided into eight categories) (**Supplementary Dataset 2**)

Genes (94): NR1H3, TMEM163, TMIE, ECRG4, CHST15, SOAT1, TRIM2, PRKN, SLC18A2, MAP1B, RHO, FLG, HTR2C, GHRL, DPCD, KCNT2, KCNG4, KIT, WNK1, PRKCG, PARL, AGO3, MYH11, TNNT3, NSMF, SP4, GRID2, KCNH5, TP63, HAP1, RORA, TUBA4A, PROK2, PDE5A, GRIN2A, GABRG2, NDUFS4, GHSR, ZNF165, MCOLN1, CHRD, CATSPER4, MTRF1, HSPG2, ARL6, DLX1, SLC16A7, RAB23, ATRN, FOXB1, CRLF1, MARCKSL1, ERO1A, SLC30A3, ZNF358, FNDC5, PRRX1, GRIN2D, KCNJ10, TCF4, SLC1A1, PSEN1, SLC39A4, CHL1, THRB, LMNB1, DOP1B, FGFR1, HTR3C, PLCB2, NRXN1, NAPA, SCN3B, GLRA2, TTYH1, GCM2, SYNPO, PCMT1, LAMA2, LRP6, CACNA2D2, VANGL2, GPR26, PAX2, FOXC1, TRAF4, MAPK3, RYK, INHBA, BIRC6, SCN1A, SEC24B, UBE3A, NDEL1
Column: NIHMS1537448-supplement-SI_dataset_2.xlsx-SI_Dataset_S2_MAGMA-neural-gene-Unnamed_130
Caption: of 698 manually curated gene sets with a neural theme (subdivided into eight categories) (**Supplementary Dataset 2**)

Genes (92): SLC6A3, CDK5RAP2, PEX11B, NRP1, PAX2, TNC, SEC16B, GJD2, HSD11B1, MBD1, DLX2, CIMAP1A, NDST1, ADIPOR2, WAC, HMX3, SEC24C, MYH14, ADGRG1, KCNJ12, BCL2L11, MAP2K2, HCN1, FNIP1, MCFD2, CELSR1, FGF17, TCF7L1, SHANK2, TUB, FOXD1, ENO2, WNK2, QKI, IFT57, MAZ, FIS1, ADGRG6, PRICKLE1, COL27A1, PDE6A, GPR39, FTL, ZNF184, SCN8A, SYT11, HTR3D, MVP, NSF, ADNP, GABRG3, SCN2B, JPH4, LMNB2, PAX3, SIPA1L1, KIF3A, SLC4A10, TSKU, GRN, TPST2, EIF3B, LMX1A, INS, APC2, KALRN, GLRA3, PLCB3, SLC1A3, NKX6-2, SPHK1, AHI1, RORB, NUP133, VDAC1, FGFR3, TRPM5, LGALS3, GNRHR, RAF1, OAT, NEFM, PTK7, GRIP1, NCALD, PICK1, CATSPER1, MADD, LRP5, SSTR2, SC5D, POR
Column: NIHMS1537448-supplement-SI_dataset_2.xlsx-SI_Dataset_S2_MAGMA-neural-gene-Unnamed_131
Caption: of 698 manually curated gene sets with a neural theme (subdivided into eight categories) (**Supplementary Dataset 2**)

Genes (93): SPTBN1, MYH15, MYBPC3, MTSS1, PLXNA3, CDK5R1, IL33, PTPN6, CLASP2, STIM2, LMX1B, DMXL2, CLCF1, TH, ZIC5, FAM120B, LSAMP, PLCE1, ID2, FGFR2, SH3BP2, GABRP, GSC, FGF18, GLRB, SLC6A3, SIGMAR1, KCNJ15, FOS, MCOLN1, LTBP1, ROM1, GRIK1, TNR, ARHGEF6, USP18, MED15, PLCB4, RIC8A, TIMELESS, FOXJ1, AMIGO1, CXCL12, RIMS1, TPCN2, MCPH1, FBXW7, MYH9, SCN8A, MAPK7, TPGS1, ZSCAN26, AP3B1, TULP1, SEC24D, CATSPER2, LMNB1, SAFB, RAX, PAX3, KRT32, LHX2, DLX5, FFAR1, GABRR3, NR1D1, DTNBP1, INPP4A, IFT122, SLC25A19, FOXN3, PDE6B, SRMS, LINGO1, RASGRF1, KCNIP3, CNTN3, ITGB4, MDK, PDGFRA, NGFR, GRAMD2B, SNAP25, EIF4E2, LRRTM2, SCYL1, GRIP2, OTOG, VDAC3, CNTNAP2, WNK3, RAPGEF2, LHPP
Column: NIHMS1537448-supplement-SI_dataset_2.xlsx-SI_Dataset_S2_MAGMA-neural-gene-Unnamed_132
Caption: of 698 manually curated gene sets with a neural theme (subdivided into eight categories) (**Supplementary Dataset 2**)

Genes (92): SHANK3, JAK1, PLCD1, MAN2B1, GRB2, SGIP1, CACNG5, TPCN2, SLITRK5, KMT2B, CCAR2, KCNU1, CACNA2D1, SUPT20H, RAD9B, ID4, RXFP3, IRS2, NAA16, NPAS3, SNAPIN, MAP3K4, ELFN1, GRIA1, GDF7, WNK4, ARHGEF9, SYTL4, KCNIP2, ALKBH1, CHD5, RASGRF2, FOXG1, PRX, CC2D1A, GABRQ, DMD, NSMF, MELTF, VGF, UBB, HDAC8, NOS1, SIRT3, SLC12A2, CCR2, SEC31A, CSE1L, CCL2, GRIN2B, LTBP3, GAL3ST1, ARHGAP33, ARHGAP32, MYL12B, BTRC, MTF2, LMX1A, CAMK1D, CADPS2, VPS35L, GRIK2, SYK, PAX5, SHH, SPEF2, RAB3A, LRP2, TCIRG1, PTK2, LEF1, HCN1, ITPKA, PROM1, GNRH1, FMR1, SGCE, PURA, TBX10, FRS2, PDE6C, ABI2, CHL1, SRR, TAC1, ENPP2, RORA, SELENOP, NDUFS3, SPTBN4, KCNJ16, ZKSCAN8
Column: NIHMS1537448-supplement-SI_dataset_2.xlsx-SI_Dataset_S2_MAGMA-neural-gene-Unnamed_133
Caption: of 698 manually curated gene sets with a neural theme (subdivided into eight categories) (**Supplementary Dataset 2**)

Genes (90): EML1, HTR3E, SLC18A2, UQCRQ, DISC1, PLCD3, DLGAP3, KNDC1, VLDLR, CCL3, GRIK3, UCHL1, DNM1, NEUROG2, KCNJ6, LRP6, LSP1, TTL, NECTIN1, GHRL, SH2D3C, FCGR3B, PRPH2, UCHL5, ZEB2, TLR6, IGF1, WWP1, PPARGC1A, ITPR1, SOCS3, FOXB1, ZSCAN9, SGPL1, GALNT15, PDE6D, GRIA3, RPS6KA1, SIX1, IPMK, NR1D1, MEN1, S100A14, MARCKS, SLC1A3, NOS3, SH3BP4, HSPA8, MAOA, ARC, INPP5E, SLC25A13, FOLR1, NCBP2, PAX6, RP1, SFN, GNRH2, WDR62, TACR1, KCNV2, AMBRA1, PERP, LHX6, FAM53B, MARCKSL1, MAP2K1, TAAR1, NCOA6, SYT3, APC2, PDPK1, HCN2, FURIN, SLC17A6, NAPA, GALR3, TRIM9, GRXCR1, KCNJ2, GRIA2, AHCYL1, HERC1, KCNIP1, PALS1, SFTPB, MYL6, PPP1R9B, FOXF2, OR5AK2
Column: NIHMS1537448-supplement-SI_dataset_2.xlsx-SI_Dataset_S2_MAGMA-neural-gene-Unnamed_134
Caption: of 698 manually curated gene sets with a neural theme (subdivided into eight categories) (**Supplementary Dataset 2**)

Genes (88): SH3D19, SLC6A3, RGMA, TACR3, LRP5, IL6ST, SEMA3A, NCF1, TOLLIP, FA2H, PARK7, SEMA5A, LMTK1, EEF1AKMT2, GDF11, HES5, SLC43A3, TBXA2R, GRIK1, SMAD3, SKI, PKD1, KCNJ11, KCNA1, CYCS, BBC3, RAD17, RPS6KA2, WWC1, BAZ1B, VAMP3, MED24, GRIK4, HCN3, NRSN1, PDYN, SMAD2, PEG3, TRPV1, FOXB1, DYNC1H1, FOXC1, GNRHR, MET, MBOAT7, RET, SVIP, KCNJ3, BCKDHA, AMFR, RPGR, CACNG3, IFT122, SLC1A2, MYADML2, PLCD4, MYCBP2, GRID2, USH2A, BBS5, LMNB2, GHSR, MAP1B, DNAJC6, SMN1, USP14, CHRNA9, PFKM, WNT3A, EML5, NOVA1, NDUFA8, ARRDC3, GABBR2, SLC9A1, MINK1, KCNK4, PINK1, PDE6G, MTOR, ZNRF1, HESX1, KCNG3, SMOC1, ZACN, ARX, CADM1, MYL9
Column: NIHMS1537448-supplement-SI_dataset_2.xlsx-SI_Dataset_S2_MAGMA-neural-gene-Unnamed_135
Caption: of 698 manually curated gene sets with a neural theme (subdivided into eight categories) (**Supplementary Dataset 2**)

Genes (87): VEGFA, EIF4H, RPE65, PLAGL1, KCNK9, FKRP, KIF2A, SBF1, ABRAXAS2, MECP2, BASP1, FSHR, SHANK1, KCNA2, NOD2, GRIK5, ZNF391, SOS1, ERCC2, SLC43A1, TEC, MED12, CCL28, SH3TC2, PYGO2, CTNNBIP1, EBF2, FAIM2, ZNF423, INKA1, EMX1, RASA1, UQCRQ, HPCAL4, MDK, RHO, CNST, PLCE1, NECAP1, PFDN1, NOG, LHX4, LYNX1, MYO10, GNRHR, NRP2, PSMD13, GPR158, TBX18, GRIK2, GPHN, FOXI1, GSX2, SNCA, INPP4A, MCFD2, SH3GL2, RAB35, MAP2, DPYSL2, TBX1, GABRA1, PJVK, H2AZ2, AIFM1, GRIN1, TOX3, PDGFC, PDE6H, KCNJ4, SMPD1, NPPC, SLC1A3, GPR156, HCN4, ZDHHC15, MGAT1, SLC6A4, SPHKAP, KCNH3, MICU2, SNPH, JUP, CACNG2, IL17RD, LTBP1, RPS6KA3
Column: NIHMS1537448-supplement-SI_dataset_2.xlsx-SI_Dataset_S2_MAGMA-neural-gene-Unnamed_136
Caption: of 698 manually curated gene sets with a neural theme (subdivided into eight categories) (**Supplementary Dataset 2**)

Genes (85): ITGA6, GPR35, KITLG, SEMA4C, SLC2A4, CPM, RIMS3, PMM2, SLC12A2, ZBTB18, GRIN2B, SLC4A3, KCNJ6, GRIA3, LGI1, HYOU1, FOXC2, GALNT1, TDO2, MCPH1, NOG, CLIP2, PLXNA4, FBXO45, HYDIN, SLC30A8, STRA6, SALL4, SBF2, FOXP2, ZRANB1, PDGFD, SHANK3, JPH1, HRAS, REV3L, NR5A1, MMP14, FKRP, VTI1A, SPEF2, SYT12, KRT5, TSSC4, HES3, PAK4, RPS6KA6, GRIN1, MAP6, LTBP3, TERT, MAPK8IP3, OPA1, NCKAP5, CATSPERD, GPHRB, EPC2, PFDN5, NTF4, FIG4, OR6Q1, SLIT2, SARM1, SALL3, KCNJ5, ABI1, HAP1, TANC1, SOD2, ERCC1, SLC24A2, MAP3K1, DRD1, ATXN7, VEGFB, SOX9, SNCG, RLBP1, LDLRAP1, GRIK5, NDUFA6, PDE7A, PLCG1, NCAM1, TSNARE1
Column: NIHMS1537448-supplement-SI_dataset_2.xlsx-SI_Dataset_S2_MAGMA-neural-gene-Unnamed_137
Caption: of 698 manually curated gene sets with a neural theme (subdivided into eight categories) (**Supplementary Dataset 2**)

Genes (85): DLG2, GAN, ALDH2, VIM, GRIN2A, TPCN1, SPRED2, DISC1, GRIK2, B3GAT1, PHYH, CACNA2D2, HSPA8, NTRK2, WFS1, SHROOM3, ZSCAN16, GIPC1, NCAN, SPTBN2, BLOC1S2, SLC6A1, SNAP23, RPGRIP1L, GPR50, ARFGEF2, MARCKS, SLC17A5, TANC2, ITGB1BP1, THRA, RRAS, FOXE1, KCNJ6, VANGL2, SOD1, NMUR2, TBX19, ARHGAP33, FA2H, RFNG, FUS, PLPPR5, LPXN, PPP1R9B, SYT2, GRIN1, NSMCE3, KCNIP3, PLCG2, LIN7C, KCNT2, FUZ, LDHB, MAPT, MTPN, ITGA5, SOX11, TRIM2, PRRX1, SCN8A, DRD2, KCNMA1, CACNG2, RTF1, GRM5, TESK1, CTBP2, PDE7B, MMP16, LAMC2, RORA, NIBAN1, SLC18A3, FKRP, SRGAP3, JAM3, STRBP, TRPM5, DYNLL2, CELSR1, TRIM28, LHX8, MID1, MET
Column: NIHMS1537448-supplement-SI_dataset_2.xlsx-SI_Dataset_S2_MAGMA-neural-gene-Unnamed_138
Caption: of 698 manually curated gene sets with a neural theme (subdivided into eight categories) (**Supplementary Dataset 2**)

Genes (83): SIX4, DISC1, CAMK2N1, KITLG, PLCZ1, FYN, WDR19, UNC5A, GRIN2A, GRPR, DSCAM, VAC14, MAS1, THRA, SHROOM3, SLC6A2, SNAPIN, SMAP2, TNNC1, RPS19, SP3, LATS1, ZFP91, ADGRG1, CLIC5, HAND2, SMAD2, SEMA3A, EDRF1, UNC13D, NCK1, COQ7, VPS13D, ADNP, PDE8A, HSPH1, SGIP1, POR, KCNJ9, PCLO, PAFAH1B1, CKS2, PTPRZ1, TRIM71, GRIN2B, MSI1, FOXO1, BLOC1S3, SLC12A6, MN1, STAMBP, BHLHE22, KCNA1, SOX1, SOX2, CATSPER3, PLPPR4, GIGYF1, GPR83, COL18A1, GDF7, VLDLR, CCL2, GNAQ, BBOX1, ZSWIM6, LEP, TLR3, SEMA3E, EPHA7, GRIN1, CRX, ZIC2, SERPINE2, OPA3, GPR139, RXRA, RP1, NKX6-2, CHRNA10, SYNPR, KCNN2, OTP
Column: NIHMS1537448-supplement-SI_dataset_2.xlsx-SI_Dataset_S2_MAGMA-neural-gene-Unnamed_139
Caption: of 698 manually curated gene sets with a neural theme (subdivided into eight categories) (**Supplementary Dataset 2**)

Genes (79): MED1, CPLX3, RRP12, SHANK3, GRIN2B, CDON, NLRP6, FLG, LEPR, GLCE, SHOX2, TNF, LRP8, ARHGEF17, CITED2, NF1, CLCF1, TRIB2, CHL1, TXK, THRB, NCK2, KCNQ2, PRKN, PLN, KCNJ6, KL, EGLN3, MECP2, GNB2, CYTH2, BARHL1, LGI4, SUZ12, KCNA10, GTF2IRD1, SLC6A4, GRIN2C, DLG5, NIPA1, MMP7, SLC32A1, SNF8, CLIC6, DBNL, PCDH8, GRIA1, SOX10, PITPNA, PDE8B, SLX4, GRIN2A, TBX1, SP4, VANGL2, ANAPC5, GUCY2C, JPH2, CATSPER4, TUBB3, CHRNA9, RPGR, SLC1A3, BASP1, SLC8A2, MNT, MC2R, MAOA, VMA21, MSX1, PNKP, ERBB4, MMP21, MDGA2, DTNA, XRCC6, RAB10, FEM1B, GRHL3
Column: NIHMS1537448-supplement-SI_dataset_2.xlsx-SI_Dataset_S2_MAGMA-neural-gene-Unnamed_140
Caption: of 698 manually curated gene sets with a neural theme (subdivided into eight categories) (**Supplementary Dataset 2**)

Genes (81): LIPA, SPRY2, SLC25A19, MPP1, TSHZ1, RNF103, TRPC3, KCNQ3, PPIF, PIKFYVE, TRHR, PINK1, GRM1, MSI1, GRIA2, PTCH1, DUSP1, PDE9A, PLCB4, DNMT3B, NOG, CERS1, PSMA1, FRS2, UTS2, PDE4DIP, LEF1, PAX8, FBXO41, SYT9, FLNA, GRIN2C, SCRIB, DLC1, MSX2, OVOL2, EHD1, GRIN2B, MMP14, PAX6, KCNK10, WNT3A, TMOD2, TGFB2, OLFM3, SLC6A6, KDM2B, TBX15, QKI, GLIS2, SNX2, KCNA2, LAMA2, GABRA5, NEO1, NPAS3, UROS, SIM2, SYT1, LRRC26, KIF18A, MC5R, SLC2A8, BASP1, ARX, MAPK1, WDR55, JPH3, SLC6A11, SPTA1, FOXA2, RPL24, PGGHG, GLYAT, NIPA2, ERI1, IL34, NKX6-2, NSMF, STEAP2, GABRQ
Column: NIHMS1537448-supplement-SI_dataset_2.xlsx-SI_Dataset_S2_MAGMA-neural-gene-Unnamed_141
Caption: of 698 manually curated gene sets with a neural theme (subdivided into eight categories) (**Supplementary Dataset 2**)

Genes (79): ATP1A1, HNF4G, TRPC5, HRH4, MTTP, EXOC6B, CTNNB1, RPL27A, CACNA2D3, EPM2A, GRIN2C, FOXB1, UTS2R, SLC8A3, KCNIP3, PPARGC1A, MDM2, SERINC5, PTEN, FST, MMP24, MDK, NFASC, FKRP, PLP1, PLXNA4, BCCIP, NAV2, MSX1, FBXO45, OR5A1, PEX7, AP3D1, LIPE, GNA13, GRIA3, SIX1, UCHL5, GRIN2D, DVL3, TAF13, SYT6, SNAP29, SEMA3A, KCNA3, EXOC3L1, SLC18A2, STX1A, CLTC, SNX5, SNAP25, MARCKSL1, ADAMTS4, NECTIN3, KIF2A, PPP3CA, PLXNB2, ZEB1, PDF, LEPR, ZMPSTE24, SLC40A1, FOLR1, MPZ, RAB32, SLC25A19, MMP16, UBE3A, SEC24B, NAP1L4, THRB, ZC4H2, GAD1, SPP1, GRM2, CACNA2D2, GSX2, ZIC5, NDNF
Column: NIHMS1537448-supplement-SI_dataset_2.xlsx-SI_Dataset_S2_MAGMA-neural-gene-Unnamed_142
Caption: of 698 manually curated gene sets with a neural theme (subdivided into eight categories) (**Supplementary Dataset 2**)

Genes (81): SLC9A1, ANKS1B, SCN3B, MYCN, EFHC1, KIT, PLXNA4, GSX1, TRPV4, CCND1, GRIN3A, ASPM, FZD4, PITX2, GRM4, GRIA4, GAL, NDE1, DEAF1, NPAS4, OSBP, IFITM2, SLC18A3, NR1D1, TRIO, UCN, LIMK1, LMX1B, TRIM67, TACC3, BBC3, HK1, NRAS, FUZ, CD207, SNX9, FOS, MYO6, RS1, GJC3, GNAT1, MN1, KCNA4, VRK2, GRIN2D, EXOG, KL, PHACTR4, RAB35, SAFB2, UGT8, LILRB3, PPP3CB, TCOF1, TBX1, SCAMP5, DNAJC5, LARGE1, FZD3, DPCD, PTK2, MYO1F, YIPF6, PLXNA2, NPTN, MECP2, TIRAP, DYRK1A, AFG3L2, GALC, PHLPP2, SIX3, TP73, MARCKSL1, HOXB13, MSX2, HOXA2, DHX32, TCP1, NUDT17, PRPF39
Column: NIHMS1537448-supplement-SI_dataset_2.xlsx-SI_Dataset_S2_MAGMA-neural-gene-Unnamed_143
Caption: of 698 manually curated gene sets with a neural theme (subdivided into eight categories) (**Supplementary Dataset 2**)

Genes (78): CAPRIN1, NES, ATXN3, POU1F1, MUC2, CHRNA10, PITX3, L1CAM, FANK1, SLC18A2, DYNC2H1, CXCR4, VIM, USP18, CDK5, EYA2, MNT, GRM5, GAP43, ATG5, E2F1, KLK8, GRIN3B, AKT1S1, MYH10, SEMA3C, KCNA5, PPP4R4, APOC3, VMA21, PHACTR4, AK7, KCNQ5, TFAP2A, QRFP, DCDC1, PTK7, SOD1, HOXC4, HRAS, TOX3, FZD2, PATL1, NRCAM, OR4M2, SCUBE1, ATXN1, MAG, FEZF2, TRPC3, SLC8A1, SMAD7, TBX15, AKAP12, ST8SIA2, SPINT2, SORT1, LOX, GRIN3A, RAB31, PPP3CC, ADGRA2, NCALD, EP300, SYCN, PIK3CA, MTERF4, GOLGA3, TLN2, WEE2, MDGA1, KCNK9, FZR1, PROK2, DMRT2, HES5, GRID1, SUMF1
Column: NIHMS1537448-supplement-SI_dataset_2.xlsx-SI_Dataset_S2_MAGMA-neural-gene-Unnamed_144
Caption: of 698 manually curated gene sets with a neural theme (subdivided into eight categories) (**Supplementary Dataset 2**)

Paper: PMC6778520 (part 9 of 22)
